Gene lists read by software from the paper's tables and supplementary files (Rummagene). Names were converted to human gene symbols, whatever the organism studied; row order is not kept.

Genes (883): ABCA3 ABCA7 ABHD10 ABHD12 ABHD16A ACER3 ACOT8 ACOX3 ACRBP ACSL5 ACSS1 ACTR3B ADAMTS16 ADAMTS2 ADAMTS3 ADAP1 ADI1 ADO ADPRS AEBP1 AGGF1 AGPAT5 AIG1 AIM2 AKR1A1 ALCAM ALDH18A1 ALDH1L2 ALDH3B1 ALKBH6 AMBP AMDHD1 AMDHD2 AMZ1 ANG ANGPTL2 ANKRD1 ANKS1B ANLN ANPEP ANTKMT ANTXR1 ANXA3 ANXA4 ANXA9 AOC3 AP1S3 AP3S1 AP5Z1 APLP2 APOBEC1 APRT AQP2 AQP5 ARAP1 ARAP2 ARCN1 ARHGAP17 ARHGAP18 ARHGAP25 ARHGAP44 ARHGAP9 ARHGEF1 ARHGEF4 ARL11 ARL8B ARMC10 ARPC5 ARRDC1 ARRDC2 ASL ATF3 ATG3 ATG5 ATP13A2 ATP1B3 ATP6V0A1 ATP6V0B ATP6V0C ATP6V0D1 ATP6V0D2 ATP6V0E1 ATP6V1B2 ATP6V1C1 ATP6V1E1 ATP6V1F ATP8B4 AUP1 B2M B3GNT7 B4GALT1 BAG2 BATF3 BCAN BCAR3 BCAT1 BCL9L BDKRB2 BID BLNK BLVRA BMP1 BMP5 BOC BRI3 BRMS1 BSCL2 BSN C11orf24 C12orf43 C16orf54 C18orf32 C1QTNF6 C9orf43 C9orf72 CACNA1A CACNA1G CADM1 CALU CAPG CARD11 CARM1 CARS2 CASK CASP1 CASP9 CC2D1B CCBE1 CCDC38 CCDC61 CCDC80 CCT6A CD180 CD200R1 CD22 CD274 CD28 CD300A CD37 CD48 CD68 CD74 CD83 CD84 CD9 CDC42BPA CDC42SE2 CDCA7L CDK18 CDK9 CEBPA CENPX CEP112 CEP170B CEP85 CERCAM CERK CERKL CERS2 CHAC1 CHMP2A CHST13 CHSY3 CKAP2L CKAP4 CKB CKLF CLCN3 CLCN7 CLEC12A CLEC7A CLIP3 CLP1 CLSTN2 CMC1 CNDP2 CNN1 CNN3 CNOT12 CNPY4 COASY COL13A1 COL1A1 COL1A2 COL23A1 COL3A1 COL5A1 COL5A2 COL6A1 COL6A2 COL6A3 COL7A1 COMMD7 COMT COMTD1 COPA COPB2 COTL1 COX17 CPNE1 CREG1 CRLF2 CSF2RA CSGALNACT1 CSTB CTSB CTSS CTSV CTSZ CTTN CXADR CXCR1 CYB561D1 CYBA CYFIP2 CYP27A1 CYP2S1 CYP4F3 CYP4V2 DAGLB DCAF11 DCBLD1 DCTN4 DDAH1 DDB1 DDHD1 DDR1 DDRGK1 DDT DDX1 DDX5 DDX55 DEGS1 DENND11 DENND1A DENND1C DENND2C DENND4B DGKZ DGUOK DHCR7 DHPS DHRS3 DHX34 DIAPH1 DKKL1 DLG4 DLL1 DNAJA3 DNAJB4 DNASE1L1 DNASE2 DNMT3A DOCK10 DOK5 DOLPP1 DROSHA DSCAM DTD2 DTNBP1 DUSP4 EDEM2 EDF1 EFHD2 EIF2S2 EIF4E3 EMC8 EMILIN1 EML1 ENAH EPB41L3 EPHA1 ERRFI1 ESYT1 EVL F10 F7 FABP5 FAIM FAM114A1 FAM131B FAM171A1 FAM174A FAM20C FAM219A FAM241A FAM50A FARP2 FBLN2 FBN1 FBXL13 FBXW7 FCER1G FCGR2A FCHO1 FERMT2 FGFR1 FGL2 FHOD3 FIBIN FKBP10 FKBP11 FKBP14 FKBP1B FKBP2 FKBP7 FKBP9 FLNC FNIP2 FRMD6 FSTL1 FTH1 FTO FUT7 FUT8 GADD45B GAS1 GAS2L3 GCA GCNT2 GIN1 GLI3 GLIPR1 GLIPR2 GLTP GM2A GNGT2 GNPNAT1 GNPTG GOPC GPN1 GPNMB GPR137B GPR153 GPR155 GPS2 GPSM3 GPX1 GRB2 GREM1 GRIK4 GRIPAP1 GSR GUSB GYG1 H2AC25 H2BC11 HACL2 HAL HAPLN4 HAS2 HCST HDLBP HEXA HHEX HIF1A HK3 HLA-DQA1 HLA-DQB1 HMGCL HOPX HOXB2 HPGDS HPSE HS3ST1 HSD17B11 HSD17B8 HSDL1 HTR1B HTRA2 HVCN1 IAH1 ICAM1 ID2 IFT56 IGDCC4 IGSF8 IKBIP IKBKB IL10RB IL12RB2 IL27RA IL7R IMPACT INPP4A INSIG1 INSYN1 IQSEC1 IRF5 IRF8 ISOC2 ITGA11 ITGA5 ITGAX ITGB2 ITPK1 JPT1 KANSL2 KCNJ15 KCNV1 KDELR3 KIAA0930 KLC4 KREMEN1 KSR2 LACTB LAIR1 LAMA1 LAMA4 LAMB1 LAMP1 LAMTOR1 LAMTOR3 LAMTOR4 LAT LAT2 LEPROTL1 LGALS3 LIPA LITAF LMAN1 LMO2 LOXL2 LPAR1 LPAR6 LPIN3 LPL LPXN LRAT LRCH2 LRCH4 LRRC15 LRRC17 LRRC59 LTA4H LTAP1 LY9 LY96 LYNX1 LYPLA2 LYRM9 LYSET LZTS3 MAB21L3 MADD MAGED1 MAGED2 MALT1 MAP1A MAP3K1 MAP3K9 MAP4K1 MAP4K4 MAPK3 MARCHF2 MAST3 MASTL MATK MATN3 MAX MBLAC2 MBNL1 MBOAT2 MCL1 MCTP1 MCUR1 MED11 METRNL METTL17 MFSD11 MFSD12 MGAT4B MIIP MINK1 MITF MKRN1 MMP19 MMP2 MOCOS MORF4L2 MOXD1 MPDU1 MRGBP MRPS15 MSI1 MSRA MST1R MTFR1 MTG1 MTHFS MVD MYL12A MYL9 MYO1E MYO1F MYO1G MYORG N4BP2L1 NAA20 NAAA NAGK NAGLU NAGPA NAMPT NARS1 NBEAL2 NCEH1 NCF2 NDRG4 NDUFA1 NECTIN1 NEFH NEURL2 NFATC4 NHERF1 NME3 NOD1 NPHP4 NPY NPY2R NR1H3 NR2C2AP NRAS NREP NRG2 NT5DC2 NUDT16 NUDT4 NXN NYNRIN OCEL1 ODAPH OGFOD3 OPLAH ORMDL1 ORMDL2 OSBP2 OSBPL10 OSTF1 OSTM1 OXCT1 P2RX4 PALLD PAPPA PBX2 PCTP PCYT2 PDCD10 PDE10A PDE1A PDE3B PDGFB PDXDC1 PDXK PEG10 PHF1 PHKG2 PI15 PIANP PIK3CB PIK3R5 PIP4P1 PIP5K1A PKDREJ PKIB PLA1A PLA2G15 PLAT PLCB2 PLD2 PLD3 PLEK PLEKHF2 PLEKHM2 PLEKHO1 PLEKHO2 PLGRKT PLPBP PLXNC1 POFUT3 POLD3 POSTN PPARG PPIC PPT2 PRKCD PRKCH PRKD1 PSAP PSD4 PSEN2 PSMB6 PSMB9 PSME4 PSMG4 PTAFR PTCHD1 PTGES3L PTGFRN PTK2B PTK7 PTPMT1 PTPN1 PTPN18 PTPN7 PTPRE PTPRG PTPRN PTRHD1 PUSL1 PXDC1 PXK PYCARD PYCR1 QDPR QSOX1 RAB18 RAB19 RAB7A RAB9A RABGGTA RAD23B RALA RAP2B RASA4 RASSF3 RBCK1 RBFOX2 RCBTB2 RCN1 RENBP RETREG2 RFC2 RHOH RILPL2 RINL RIT1 RMC1 RNASEH1 RNASEK RNF128 RNF13 RNF130 RNF166 RNH1 RNPEPL1 ROBO1 RPGR RPIA RPP21 RRM2 RTF2 RTN3 RYK S100A1 SAFB2 SAMD10 SAP25 SASH3 SBSPON SCLY SDCBP SEC11C SEC23A SEC23IP SEC24D SEC31A SELPLG SEMA3A SEMA4D SEMA4G SENP2 SERHL2 SERINC2 SERPINF1 SERPINH1 SFN SFRP1 SFT2D1 SFT2D2 SGTB SH3BGRL3 SH3BP2 SH3D19 SH3TC1 SHARPIN SHC1 SHISAL1 SHLD1 SHROOM1 SHROOM3 SIRPA SIRT7 SIT1 SLAMF7 SLAMF8 SLC11A1 SLC15A3 SLC16A4 SLC20A2 SLC25A13 SLC2A10 SLC31A2 SLC35B3 SLC35D2 SLC35F6 SLC38A10 SLC38A2 SLC38A4 SLC39A14 SLC39A7 SLC46A3 SLC48A1 SLC4A2 SLC66A3 SLC68A1 SLC6A17 SLC6A9 SLC7A2 SLC7A6 SLC8B1 SLC9A8 SLIT1 SMAP2 SMG9 SMIM12 SMIM3 SMPDL3A SNAP29 SNX32 SNX5 SP6 SPARC SPCS2 SPRED3 SPTSSA SRD5A3 SRPX SRSF2 SSBP2 SSC5D SSR3 ST18 ST3GAL2 ST6GALNAC2 ST8SIA4 STAP1 STEAP2 STIL STK10 STMN4 STX3 STX4 STX7 STXBP2 SUB1 SURF1 SYNGR2 TAF10 TAFAZZIN TANGO2 TARS1 TBC1D16 TBC1D2 TBC1D9 TBX3 TBXAS1 TCF12 TCIRG1 TEC TECPR1 TECTA TEN1 TENT5C TEP1 TFEB TFPI2 TGFB2 THBS2 TIFA TIPE2 TK2 TKT TM7SF2 TMEM106A TMEM106C TMEM119 TMEM140 TMEM150B TMEM151A TMEM154 TMEM167B TMEM169 TMEM179B TMEM243 TMEM256 TMEM35B TMEM50A TMEM51 TMEM62 TMEM65 TMEM71 TMEM80 TMEM9B TNC TNFAIP6 TNFRSF1B TNFSF12 TNFSF13 TOMM34 TOR1AIP2 TOX2 TPCN2 TPRA1 TRAF1 TRAF5 TRAPPC2L TRAT1 TRIM17 TRIM29 TRO TRPM1 TRPM6 TRPV2 TSC22D1 TSHZ2 TSLIG3A TSPAN14 TXN TXNDC5 TYK2 UAP1L1 UBA3 UBALD1 UBAP2 UBE2L3 UBL3 UBTD2 UCKL1 UCN2 UNC13B UNC13D UNC5CL USF2 USO1 USP47 UST VAC14 VAMP4 VAMP8 VASN VAT1 VAV2 VCAN VDAC2 VMA22 WBP2 WDR41 WDR91 WFS1 WHRN WIPI1 WNT2B WNT5A WSCD2 XRCC1 XTBD1 YAP1 YKT6 ZBTB18 ZBTB7C ZDHHC18 ZDHHC5 ZFAND5 ZFP37 ZFP90 ZFYVE28 ZHX3 ZNF25 ZNF260 ZNF608 ZNF706 ZNRF2
Column: NIHMS958964-supplement-4.xlsx-StromalCompartment-HumanHomologEnsemblID
Caption: possibility to rigorously analyze the carcinogenic processes of tumor cells in a subtype-specific approach (**Table S3**)

Genes (886): ABCA3 ABCA7 ABHD10 ABHD12 ABHD16A ACER3 ACOT8 ACOX3 ACRBP ACSL5 ACSS1 ACTR3B ADAMTS16 ADAMTS2 ADAMTS3 ADAP1 ADI1 ADO ADPRS AEBP1 AGGF1 AGPAT5 AIG1 AIM2 AKR1A1 ALCAM ALDH18A1 ALDH1L2 ALDH3B1 ALKBH6 AMBP AMDHD1 AMDHD2 AMZ1 ANG ANGPTL2 ANKRD1 ANKS1B ANLN ANPEP ANTKMT ANTXR1 ANXA3 ANXA4 ANXA9 AOC3 AP1S3 AP3S1 AP5Z1 APLP2 APOBEC1 APRT AQP2 AQP5 ARAP1 ARAP2 ARCN1 ARHGAP17 ARHGAP18 ARHGAP25 ARHGAP44 ARHGAP9 ARHGEF1 ARHGEF4 ARL11 ARL8B ARMC10 ARPC5 ARRDC1 ARRDC2 ASL ATF3 ATG3 ATG5 ATP13A2 ATP1B3 ATP6V0A1 ATP6V0B ATP6V0C ATP6V0D1 ATP6V0D2 ATP6V0E1 ATP6V1B2 ATP6V1C1 ATP6V1E1 ATP6V1F ATP8B4 AUP1 B2M B3GNT7 B4GALT1 BAG2 BATF3 BCAN BCAR3 BCAT1 BCL9L BDKRB2 BID BLNK BLVRA BMP1 BMP5 BOC BRI3 BRMS1 BSCL2 BSN C11orf24 C12orf43 C16orf54 C18orf32 C1QTNF6 C9orf43 C9orf72 CACNA1A CACNA1G CADM1 CALU CAPG CARD11 CARM1 CARS2 CASK CASP1 CASP9 CC2D1B CCBE1 CCDC38 CCDC61 CCDC80 CCL4 CCT6A CD180 CD200R1 CD22 CD274 CD28 CD300A CD37 CD48 CD68 CD74 CD83 CD84 CD9 CDC42BPA CDC42SE2 CDCA7L CDK18 CDK9 CEBPA CEP112 CEP170B CEP85 CERCAM CERK CERKL CERS2 CHAC1 CHMP2A CHST13 CHSY3 CKAP2L CKAP4 CKB CKLF CLCN3 CLCN7 CLEC12A CLEC7A CLIP3 CLP1 CLSTN2 CMC1 CNDP2 CNN1 CNN3 CNOT12 CNPY4 COASY COL13A1 COL1A1 COL1A2 COL23A1 COL3A1 COL5A1 COL5A2 COL6A1 COL6A2 COL6A3 COL7A1 COMMD7 COMT COMTD1 COPA COPB2 COTL1 COX17 CPNE1 CREG1 CRLF2 CSF2RA CSGALNACT1 CSTB CTSB CTSS CTSV CTSZ CTTN CXADR CXCR1 CYB561D1 CYBA CYFIP2 CYP27A1 CYP2S1 CYP4F3 CYP4V2 DAGLB DCAF11 DCBLD1 DCTN4 DDAH1 DDB1 DDHD1 DDR1 DDRGK1 DDT DDX1 DDX5 DDX55 DEGS1 DENND11 DENND1A DENND1C DENND2C DENND4B DGKZ DGUOK DHCR7 DHPS DHRS3 DHX34 DIAPH1 DKKL1 DLG4 DLL1 DNAJA3 DNAJB4 DNASE1L1 DNASE2 DNMT3A DOCK10 DOK5 DOLPP1 DROSHA DSCAM DTD2 DTNBP1 DUSP4 EDEM2 EDF1 EFHD2 EIF2S2 EIF4E3 EMC8 EMILIN1 EML1 ENAH EPB41L3 EPHA1 ERRFI1 ESYT1 EVL F10 F7 FABP5 FAIM FAM114A1 FAM131B FAM171A1 FAM174A FAM20C FAM219A FAM241A FAM50A FARP2 FBLN2 FBN1 FBXL13 FBXW7 FCER1G FCGR2A FCHO1 FERMT2 FGFR1 FGL2 FHOD3 FIBIN FKBP10 FKBP11 FKBP14 FKBP1B FKBP2 FKBP7 FKBP9 FLNC FNIP2 FRMD6 FSTL1 FTH1 FTO FUT7 FUT8 GADD45B GAS1 GAS2L3 GCA GCNT2 GIN1 GLI3 GLIPR1 GLIPR2 GLTP GM2A GNGT2 GNPNAT1 GNPTG GOPC GPN1 GPNMB GPR137B GPR153 GPR155 GPS2 GPSM3 GPX1 GRB2 GREM1 GRIK4 GRIPAP1 GSR GUSB GYG1 H2AC25 H2BC11 HACL2 HAL HAPLN4 HAS2 HCST HDLBP HEXA HHEX HIF1A HK3 HLA-DQA1 HLA-DQB1 HMGCL HOPX HOXB2 HPGDS HPSE HS3ST1 HSD17B11 HSD17B8 HSDL1 HTR1B HTRA2 HVCN1 IAH1 ICAM1 ID2 IFT56 IGDCC4 IGSF8 IKBIP IKBKB IKBKE IL10RB IL12RB2 IL27RA IL7R IMPACT INPP4A INSIG1 INSYN1 IQSEC1 IRF5 IRF8 ISOC2 ITGA11 ITGA5 ITGAX ITGB2 ITPK1 JPT1 KANSL2 KCNJ15 KCNV1 KDELR3 KIAA0930 KLC4 KREMEN1 KSR2 LACTB LAIR1 LAMA1 LAMA4 LAMB1 LAMP1 LAMTOR1 LAMTOR3 LAMTOR4 LAT LAT2 LEPROTL1 LGALS3 LIPA LITAF LMAN1 LMO2 LOXL2 LPAR1 LPAR6 LPIN3 LPL LPXN LRAT LRCH2 LRCH4 LRRC15 LRRC17 LRRC59 LTA4H LTAP1 LY9 LY96 LYNX1 LYPLA2 LYRM9 LYSET LZTS3 MAB21L3 MADD MAGED1 MAGED2 MALT1 MAP1A MAP3K1 MAP3K9 MAP4K1 MAP4K4 MAPK3 MARCHF2 MAST3 MASTL MATK MATN3 MAX MBLAC2 MBNL1 MBOAT2 MCL1 MCTP1 MCUR1 MED11 METRNL METTL17 MFSD11 MFSD12 MGAT4B MIIP MINK1 MITF MKRN1 MMP12 MMP19 MMP2 MOCOS MORF4L2 MOXD1 MPDU1 MRGBP MRPS15 MSI1 MSRA MST1R MTFR1 MTG1 MTHFS MVD MYL12A MYL9 MYO1E MYO1F MYO1G MYORG N4BP2L1 NAA20 NAAA NAGK NAGLU NAGPA NAMPT NARS1 NBEAL2 NCEH1 NCF2 NDRG4 NDUFA1 NECTIN1 NEFH NEURL2 NFATC4 NHERF1 NME3 NOD1 NPEPL1 NPHP4 NPY NPY2R NR1H3 NR2C2AP NRAS NREP NRG2 NT5DC2 NUDT16 NUDT4 NXN NYNRIN OCEL1 ODAPH OGFOD3 OPLAH ORMDL1 ORMDL2 OSBP2 OSBPL10 OSTF1 OSTM1 OXCT1 P2RX4 PALLD PAPPA PBX2 PCTP PCYT2 PDCD10 PDE10A PDE1A PDE3B PDGFB PDXDC1 PDXK PEG10 PHF1 PHKG2 PI15 PIANP PIK3CB PIK3R5 PIP4P1 PIP5K1A PKDREJ PKIB PLA1A PLA2G15 PLAT PLCB2 PLD2 PLD3 PLEK PLEKHF2 PLEKHM2 PLEKHO1 PLEKHO2 PLGRKT PLPBP PLXNC1 POFUT3 POLD3 POSTN PPARG PPIC PPT2 PRKCD PRKCH PRKD1 PSAP PSD4 PSEN2 PSMB6 PSMB9 PSME4 PSMG4 PTAFR PTCHD1 PTGES3L PTGFRN PTK2B PTK7 PTPMT1 PTPN1 PTPN18 PTPN7 PTPRE PTPRG PTPRN PTRHD1 PUSL1 PXDC1 PXK PYCARD PYCR1 QDPR QSOX1 RAB18 RAB19 RAB7A RAB9A RABGGTA RAD23B RALA RAP2B RASA4 RASL10B RASSF3 RBCK1 RBFOX2 RCBTB2 RCN1 RENBP RETREG2 RFC2 RHOH RILPL2 RINL RIT1 RMC1 RNASEH1 RNASEK RNF128 RNF13 RNF130 RNF166 RNH1 RNPEPL1 ROBO1 RPGR RPIA RPP21 RRM2 RTF2 RTN3 RYK S100A1 SAFB2 SAMD10 SAP25 SASH3 SBSPON SCLY SDCBP SEC11C SEC23A SEC23IP SEC24D SEC31A SELPLG SEMA3A SEMA4D SEMA4G SENP2 SERHL2 SERINC2 SERPINF1 SERPINH1 SFN SFRP1 SFT2D1 SFT2D2 SGTB SH3BGRL3 SH3BP2 SH3D19 SH3TC1 SHARPIN SHC1 SHISAL1 SHLD1 SHROOM1 SHROOM3 SIRPA SIRT7 SIT1 SLAMF7 SLAMF8 SLC11A1 SLC15A3 SLC16A4 SLC20A2 SLC25A13 SLC2A10 SLC31A2 SLC35B3 SLC35D2 SLC35F6 SLC38A10 SLC38A2 SLC38A4 SLC39A14 SLC39A7 SLC46A3 SLC48A1 SLC4A2 SLC66A3 SLC68A1 SLC6A17 SLC6A9 SLC7A2 SLC7A6 SLC8B1 SLC9A8 SLIT1 SMAP2 SMG9 SMIM12 SMIM3 SMPDL3A SNAP29 SNX32 SNX5 SP6 SPARC SPCS2 SPRED3 SPTSSA SRD5A3 SRPX SRSF2 SSBP2 SSC5D SSR3 ST18 ST3GAL2 ST6GALNAC2 ST8SIA4 STAP1 STEAP2 STIL STK10 STMN4 STX3 STX4 STX7 STXBP2 SUB1 SURF1 SYNGR2 TAF10 TANGO2 TARS1 TBC1D16 TBC1D2 TBC1D9 TBX3 TBXAS1 TCF12 TCIRG1 TEC TECPR1 TECTA TEN1 TENT5C TEP1 TFEB TFPI2 TGFB2 THBS2 TIFA TIPE2 TK2 TKT TM7SF2 TMEM106A TMEM106C TMEM119 TMEM140 TMEM150B TMEM151A TMEM154 TMEM167B TMEM169 TMEM179B TMEM243 TMEM256 TMEM35B TMEM50A TMEM51 TMEM62 TMEM65 TMEM71 TMEM80 TMEM9B TNC TNFAIP6 TNFRSF1B TNFSF12 TNFSF13 TOMM34 TOR1AIP2 TOX2 TPCN2 TPRA1 TRAF1 TRAF5 TRAPPC2L TRAT1 TRIM17 TRIM29 TRO TRPM1 TRPM6 TRPV2 TSC22D1 TSHZ2 TSLIG3A TSPAN14 TXN TXNDC5 TYK2 UAP1L1 UBA3 UBALD1 UBAP2 UBE2L3 UBL3 UBTD2 UCKL1 UCN2 UNC13B UNC13D UNC5CL USF2 USO1 USP47 UST VAC14 VAMP4 VAMP8 VASN VAT1 VAV2 VCAN VDAC2 VMA22 WBP2 WDR41 WDR91 WFS1 WHRN WIPI1 WNT2B WNT5A WSCD2 XRCC1 XTBD1 YAP1 YKT6 ZBTB18 ZBTB7C ZDHHC18 ZDHHC5 ZFAND5 ZFP37 ZFP90 ZFYVE28 ZHX3 ZNF25 ZNF260 ZNF608 ZNF706 ZNRF2
Column: NIHMS958964-supplement-4.xlsx-StromalCompartment-HumanHomologGeneSymbol
Caption: possibility to rigorously analyze the carcinogenic processes of tumor cells in a subtype-specific approach (**Table S3**)

Genes (1705): A1CF A4GALT A4GNT AARS1 AASDHPPT ABCC3 ABCD3 ABCD4 ABCG5 ABCG8 ABHD14B ABHD16A ABHD17C ABHD3 ABI2 ABL2 ACACB ACADS ACBD5 ACBD7 ACHE ACKR3 ACKR4 ACMSD ACP3 ACSL5 ACTG1 ACY3 ADAM12 ADAM17 ADAM28 ADAMTS1 ADAMTS10 ADAMTS16 ADAMTS3 ADAMTSL1 ADAMTSL5 ADGB ADGRL3 ADH1A ADH1B ADH4 ADH6 ADK ADORA2B ADRA1B ADRA2A ADRB2 ADSL AEBP2 AFF3 AGA AGBL5 AGR2 AGR3 AGTRAP AHCYL2 AJUBA AKAP12 AKR1B10 AKR7A3 AKT3 AKTIP ALDH16A1 ALDH18A1 ALDH1A3 ALDH2 ALDOB ALDOC ALPI ALYREF AMBP AMIGO1 AMMECR1 AMN AMOT AMOTL2 AMPD2 AMZ1 AMZ2 ANAPC11 ANG ANK2 ANKDD1B ANKRD13D ANKRD27 ANKRD34B ANKRD65 ANKRD9 ANKS4B ANKUB1 ANLN ANXA10 ANXA13 AOC1 AOX1 AP1G2 AP1M2 AP4B1 APAF1 APBB2 APOBEC1 APOBEC3H APOE APPL2 ARHGAP6 ARK2C ARL14EPL ARMC1 ARMC7 ARMCX2 ARRB1 ARSB ARSF ARSI ARSJ ARSK ASAP1 ASB12 ASCC1 ASCL5 ASL ASPHD2 ASPNAT ASPRV1 ATAT1 ATMIN ATOH1 ATP10B ATP11A ATP1B1 ATP2A3 ATP6V0A1 ATP7B ATP8B1 ATRAID ATXN10 AUNIP AURKA AXDND1 AXIN2 AXL B3GALNT1 B3GALT5 B4GAT1 BAG2 BAG3 BAIAP2L1 BAIAP2L2 BASP1 BATF BCAM BCAS1 BCAS4 BCHE BCL11B BCL9L BCO1 BDKRB1 BDKRB2 BEND6 BEX2 BICD2 BIRC5 BLNK BMF BMP2 BMP5 BMX BNC2 BNIP5 BOD1 BOLA2 BPNT1 BRIP1 BTF3L4 BTG3 BTNL3 BTNL8 BTNL9 BUB1 BZW1 C11orf68 C16orf46 C18orf54 C1GALT1 C1orf116 C1orf141 C1orf198 C1orf21 C1orf210 C22orf23 C2CD4B C2orf69 C2orf72 C4BPB C5orf15 C6orf47 C8orf88 CA14 CA3 CA9 CACFD1 CACNA1C CACNA1E CADPS CALB2 CALU CAMK1D CAMK2A CAMSAP3 CAPN3 CAPN5 CAPN9 CAPNS2 CAPSL CARD11 CARD6 CARMIL3 CASK CASKIN1 CASP10 CASP3 CASP7 CASR CASS4 CATIP CAV1 CAVIN1 CAVIN2 CBARP CBLB CBX1 CBX5 CCDC102A CCDC8 CCL24 CCL26 CCN1 CCNA2 CCNB1 CCND1 CCR3 CCR6 CCR9 CCRL2 CD200R1 CD300LF CD40 CDC23 CDC25C CDC42EP2 CDC42EP3 CDC42EP4 CDC45 CDC50B CDCA3 CDCA5 CDH16 CDH17 CDH2 CDH26 CDHR2 CDHR5 CDKL3 CDV3 CDX2 CEACAM3 CEACAM6 CEBPA CEBPB CELSR1 CENPH CENPN CEP112 CEP120 CEP131 CEP170B CEP20 CERCAM CERS3 CES2 CES3 CETN3 CFAP126 CFAP20 CFAP206 CFAP20DC CFAP251 CFAP44 CFAP65 CFAP90 CFHR1 CFL2 CGN CH25H CHAF1B CHCT1 CHEK1 CHML CHRFAM7A CHRNA7 CHST15 CHST3 CHST5 CHSY3 CHTF18 CIDEB CILK1 CILP2 CIP2A CKAP2L CKMT1A CKMT1B CKS1B CLASP1 CLCA1 CLCA2 CLCN1 CLDN1 CLDN14 CLDN18 CLDN2 CLDN23 CLDN8 CLDND1 CLEC1A CLEC7A CLGN CLIC1 CLIP4 CLMP CLTC CLYBL CMKLR2 CMPK1 CMTM3 CMTM7 CMYA5 CNGA1 CNGB1 CNN3 CNNM1 CNTNAP3 COL1A2 COL27A1 COL4A6 COL6A1 COL6A2 COL8A2 COLGALT2 COLQ COMMD2 COPS4 COPS7A COPS8 COQ10B COQ8A CORO1A CPA4 CPED1 CPLANE1 CPNE9 CPSF3 CRABP2 CRACD CRACR2B CREB3L1 CRIP2 CRISPLD1 CRLS1 CROCC2 CRYAB CRYL1 CSE1L CSGALNACT2 CSRP2 CST3 CTF1 CTHRC1 CTNNA3 CTSE CTSS CTSV CUEDC1 CWC22 CX3CL1 CYB561 CYB5R3 CYP24A1 CYP2C18 CYP2J2 CYP2S1 CYP3A4 CYP3A5 CYP4F12 CYSTM1 DARS1 DAW1 DBNL DCAKD DCBLD2 DCLK1 DCUN1D3 DDAH1 DDC DDIAS DDIT4 DDIT4L DEGS2 DENND5A DEPDC1 DESI1 DGKI DGKQ DIO2 DIRAS1 DIRAS2 DIRAS3 DKK1 DKK4 DLX1 DLX2 DMBT1 DMC1 DNAH11 DNAH12 DNAH8 DNAI2 DNAJA3 DNAJC5G DNAL4 DNER DNM2 DNMBP DNPH1 DOP1B DPY19L2 DRAP1 DRC1 DRG1 DSC3 DSCC1 DSE DTHD1 DTNA DUOX2 DUOXA2 DUSP8 DYSF EARS2 ECHDC3 EDARADD EDEM3 EDN3 EEF1AKMT3 EFCC1 EFEMP1 EFHD1 EGFR EID3 EIF3C EIF3D EIF4A3 EIF4E3 EIF4EBP2 EIF4H ELF3 ELFN2 ELL2 ELMO3 ELOVL4 EMC1 EME1 EML1 ENAM ENO1 ENOPH1 ENPP5 EPCAM EPGN EPHB3 EPHX1 EPS8L3 EQTN ERBB2 ERCC1 ERCC4 ERCC5 EREG ERGIC2 ERICH5 ERN2 ERO1B ERRFI1 ESAM ESRRA ETF1 ETHE1 ETNK1 ETNK2 ETV7 EVA1B EVC EVX1 EXOC3L4 EXOC6 EYA1 FABP2 FADS1 FAF2 FAIM2 FAM131C FAM171B FAM177B FAM221A FAM229B FAM3D FANCA FAT2 FAT3 FBF1 FBLIM1 FBN1 FBN2 FBN3 FBP1 FBP2 FBRS FBXL22 FBXO17 FBXO27 FBXO34 FBXO36 FBXO45 FER FER1L6 FERMT2 FFAR4 FGD1 FGD4 FGF20 FGF5 FGFBP2 FGFR1 FGFR2 FGFR4 FHDC1 FHIP1B FHOD3 FIGN FJX1 FKBP1B FLRT1 FLRT2 FN3KRP FNBP1 FNDC3B FNDC4 FNIP2 FOS FOSL1 FOXA2 FOXA3 FOXC1 FOXD3 FOXD4 FOXJ1 FOXN2 FOXN4 FOXP4 FOXRED2 FRAT1 FRAT2 FREM2 FSAF1 FST FSTL1 FTO FTSJ3 FUT2 FUT3 FUT4 FUT6 FXR1 FYTTD1 FZD6 FZD7 G0S2 GAB2 GABPB1 GALM GALNT10 GALNT12 GALNT4 GALNT8 GAPDH GAS2 GATA6 GBE1 GCKR GCNT1 GCOM1 GCSH GDE1 GDPD2 GFPT1 GFPT2 GGA2 GGT5 GGT7 GIMAP8 GINS1 GINS2 GINS4 GJB1 GJC1 GKN1 GKN2 GLB1L GLDC GLI3 GLIS2 GLOD5 GLRB GLT8D2 GLYCTK GM2A GMFG GMPS GNA11 GNB4 GNG2 GOT2 GP1BB GP2 GPBAR1 GPD1 GPM6B GPR143 GPR160 GPR17 GPR19 GPR3 GPR37 GPR37L1 GPR65 GPR68 GPR84 GPRIN2 GPSM1 GPT GPX7 GRAMD1B GRAMD2B GREB1 GRID2 GRIN3B GRIPAP1 GRK5 GRPEL1 GRTP1 GSDMA GSKIP GSPT1 GSTM3 GSTM4 GTF3C3 GTSE1 GUCY1A2 GUCY2C GUSB GYG1 H2BC21 H3-3B HABP2 HACD1 HAPLN4 HAPSTR1 HAS2 HASPIN HBEGF HCAR2 HCAR3 HCLS1 HCRT HDGFL3 HDHD3 HECW2 HEPACAM2 HEPH HERC5 HHLA2 HIPK2 HIRIP3 HLA-G HLTF HMGA2 HMGCLL1 HMGCS2 HMGXB4 HMMR HNF1A HNF4A HNRNPA3 HOMER3 HOXC5 HPCAL4 HPDL HPGD HPS1 HR HROB HS3ST5 HS6ST2 HSD17B2 HSF2BP HSPA13 HSPA9 HTR2B HTR2C HTR3A HTR7 HYDIN IARS1 ICA1 IDO1 IFT172 IFT88 IGDCC4 IGFBP3 IHH IKBIP IL12B IL1R1 IL23R IL31RA IL38 IL4R IL6 IL7R INAVA INSC INSIG1 INTS2 IP6K3 IQCE IQGAP2 IRF8 IRX3 ISM1 ISY1-RAB43 ITGA11 ITGAV ITLN1 ITPK1 ITPRIPL2 IYD JADE2 JAM3 JHY JTB KALRN KANK3 KARS1 KATNAL1 KCNE1 KCNE3 KCNH4 KCNH8 KCNJ11 KCNJ12 KCNJ3 KCNJ5 KCNJ9 KCNK10 KCNK5 KCNK7 KCNMB4 KCNN1 KCNQ1 KCNQ5 KCTD12 KCTD14 KDM7A KIAA2012 KIF13A KIF18A KIF20A KIF21B KIF23 KIF4A KIFC3 KIRREL1 KLC3 KLHDC2 KLHDC7B KLHL4 KLHL5 KLK5 KLRC3 KLRC4 KLRD1 KLRK1 KPNA2 KREMEN1 KRT5 KRT81 KRT83 KRTAP5-10 KRTAP5-2 KRTAP5-5 KRTAP5-8 KRTAP5-9 KY LACTB2 LAD1 LAMA4 LAMP5 LAPTM5 LARP6 LAT2 LAYN LCMT1 LCORL LDHD LEPR LFNG LGALS1 LGALS2 LGALS3 LGALS9 LGMN LGR4 LGR5 LHX2 LHX6 LIMA1 LIMD2 LIMK1 LIMS1 LIPK LIPN LIPT2 LMAN2L LMO1 LMO4 LMTK1 LOX LPAR1 LPAR3 LPCAT4 LPIN1 LRCH1 LRFN1 LRP1 LRP11 LRP12 LRP1B LRRC23 LRRC31 LRRC34 LRRC66 LRRC71 LRRC75B LSP1 LTBP2 LURAP1 LYZ LZTS3 MAD2L1 MAD2L2 MAFG MAGEA11 MAGEC3 MAGI3 MAMDC2 MAP1A MAP3K20 MAP3K3 MAPK10 MAPK11 MAPK15 MAPKAPK2 MARCHF3 MARCHF7 MARCKSL1 MARK4 MAST3 MATN2 MATN3 MCAM MCC MCF2L MCHR1 MCM2 MCM4 MCM5 MCM6 MCRIP1 MCU MDFIC MEAK7 MECOM MEI4 MEIS2 MEP1A MET METTL2A MFAP2 MGLL MGP MGST2 MGST3 MICALL1 MID1IP1 MID2 MISP MISP3 MKS1 MKX MLLT11 MMADHC MMD MMP15 MMP2 MMRN2 MMS22L MNX1 MOAP1 MOGAT2 MON1A MPDZ MPPED2 MPV17 MRAP2 MREG MRGBP MRGPRX3 MRPL28 MRPL38 MRPL51 MRPL58 MRPS23 MRPS7 MRTO4 MS4A8 MSANTD3 MSH5 MSRB3 MST1R MT2A MTERF2 MTHFD1L MTIF3 MTNAP1 MTSS2 MUC1 MUC13 MUC17 MUC5AC MXD1 MYBL1 MYCBPAP MYCL MYCN MYH14 MYH7B MYO1A MYO5A MYO6 MYO7B MYOM1 MYRFL MYZAP NAA50 NAB1 NAB2 NACAD NACC1 NAGA NALCN NANOG NAP1L1 NAP1L2 NAT14 NBEAL2 NCAPG NCAPH NCCRP1 NCEH1 NCF1 NCKAP1 NDE1 NDUFC2 NDUFC2-KCTD14 NDUFS1 NECAB2 NELFCD NEMP1 NEMP2 NETO2 NF2 NFAM1 NFIL3 NGFR NHS NID1 NIF3L1 NIN NIP7 NIPSNAP1 NKX2-8 NLGN2 NMD3 NMRAL1 NMUR1 NOCT NOG NOL11 NOMO1 NOSTRIN NPAS1 NPAS3 NPC1L1 NPPC NPY4R NR0B2 NR1I2 NR3C1 NR3C2 NRAP NRG1 NRG2 NRG3 NRROS NRSN2 NSD2 NSMCE1 NTAQ1 NUAK1 NUDCD1 NUDCD2 NUDT16 NUDT19 NUDT21 NUP85 NUP93 NUPR1 OAF OCEL1 OGFOD1 OLFML2A OMP ONECUT2 ONECUT3 OPRL1 ORAI2 ORC3 OSBPL7 OSBPL9 OSER1 OSGEPL1 OSGIN2 OVGP1 OXGR1 P2RX4 P2RX5 PACS2 PAICS PAK1 PALS2 PANX2 PAQR7 PAQR8 PARD6G PARVB PBLD PC PCDH18 PCSK5 PCSK7 PCYT1B PDCD1 PDCD1LG2 PDCD4 PDE3A PDGFB PDGFC PDX1 PEAK1 PEG10 PELI1 PELO PERM1 PES1 PF4V1 PFDN1 PFDN4 PFKFB2 PFKL PFKP PFN2 PFN4 PGAP3 PGAP4 PGBD2 PGC PGCKA1 PHETA1 PHF5A PHKA1 PHTF2 PI16 PIAS1 PIAS3 PIEZO2 PIGH PIGR PIK3AP1 PIK3C2B PIMREG PIP5K1A PIP5K1B PIRT PIWIL1 PIWIL2 PKDCC PKIA PLA2G10 PLA2G2A PLA2G4F PLAC8 PLAU PLCB3 PLCB4 PLCE1 PLEKHA6 PLEKHH1 PLEKHJ1 PLIN4 PLK4 PLLP PLPPR3 PLPPR5 PLS1 PLXNA1 PLXNA2 PLXNB1 PLXND1 PMAIP1 PNPLA2 POC1B-GALNT4 POF1B POGLUT3 POLM POLR1G POLR2C POLR2D POLR3H POPDC1 POPDC3 POU2AF3 POU5F1 PPAT PPFIBP2 PPIP5K1 PPP1R12B PPP1R14D PPP1R1B PPP1R36 PPP1R3B PPP2R5A PPP4R4 PPT1 PRC1 PRCP PRDM16 PRICKLE1 PRKAA2 PRKAB1 PRKAR1A PRKAR2B PRKCD PRKRA PRLR PRPS1 PRR11 PRR15 PRR15L PRR29 PRSS23 PRSS53 PSAT1 PSG5 PSG8 PSMC3IP PSMC5 PSMD12 PSMD14 PSMD2 PSMD7 PTGER2 PTPN1 PTPN13 PTPN14 PTPN18 PTPN22 PTPRH PTPRN2 PTPRQ PTTG1 PTX3 PWWP3B PYGL QPRT RAB20 RAB23 RAB25 RAB28 RAB31 RAB3B RAB8B RAC3 RACGAP1 RAD21 RAD51AP1 RAET1E RAET1G RALGAPA2 RALGPS1 RAPGEF5 RAPGEFL1 RASA1 RASEF RASGEF1A RASGEF1C RASGRP3 RASSF8 RBFOX2 RBL1 RBM47 RBMS2 RBMS3 RCN1 RCSD1 RDH12 RECQL REEP1 REEP6 REG4 RELN REP15 REPS2 REXO5 RFC1 RFC2 RFC3 RFLNB RFWD3 RGCC RGS13 RGS17 RGS20 RGS7 RGS9BP RHCG RHOU RILPL1 RIMKLA RIOX2 RIPK3 RMDN2 RMND5A RNASE1 RNASE4 RNASEL RNASET2 RNF103 RNF128 RNF150 RNF175 RNF183 RNF186 RNF217 RNF39 RNF4 RNF40 RNPS1 ROBO1 ROPN1L RPA1 RPE RPGRIP1L RPL26L1 RPRM RPS6KA4 RRN3 RSL1D1 RTN4 RUMY4 S100A8 S100A9 S1PR3 S1PR5 SACK1D SACK1E SAMD13 SAXO5 SCAMP2 SCGB2A1 SCGN SCHIP1 SCN4A SCTR SDR16C5 SEL1L3 SELENBP1 SELENON SEMA3C SEMA3D SEMA4G SEMG1 SEPTIN1 SEPTIN2 SEPTIN5 SEPTIN7 SEPTIN9 SERPINA4 SERPINB1 SERPINB6 SERPINE1 SERPINI1 SERPINI2 SERTAD2 SFTPA1 SFTPA2 SGCE SGIP1 SGK2 SGO2 SGTB SH2B3 SH2D5 SH2D7 SH3BGRL2 SH3RF1 SH3RF2 SHANK1 SHANK3 SHCBP1 SHH SHROOM2 SHROOM3 SIK1 SIPA1L2 SIRAL1 SIRT4 SIX3 SIX4 SKA1 SKA2 SKIDA1 SLAIN1 SLAMF6 SLC12A2 SLC16A12 SLC16A14 SLC16A3 SLC17A4 SLC18B1 SLC1A1 SLC20A1 SLC22A23 SLC25A12 SLC26A6 SLC2A4RG SLC35C1 SLC35F2 SLC37A2 SLC38A12 SLC38A2 SLC39A14 SLC39A5 SLC39A6 SLC3A1 SLC3A2 SLC40A1 SLC41A2 SLC43A1 SLC44A3 SLC44A4 SLC45A1 SLC4A4 SLC5A1 SLC5A2 SLC67A1 SLC68A1 SLC6A2 SLC6A20 SLC7A4 SLC7A5 SLC7A6 SLC9A2 SLC9A3 SLC9A4 SLC9B2 SLCO2A1 SLCO3A1 SLCO4C1 SLF1 SMARCAL1 SMC4 SMCO4 SMG8 SMIM24 SMO SMPD3 SMPDL3A SNAI1 SNAI2 SNAPC1 SNN SNTN SNX17 SNX2 SNX31 SORD SORL1 SOWAHD SOX12 SOX18 SPART SPATA12 SPATA24 SPATA31H1 SPECC1L SPINK1 SPINK4 SPMIP11 SPOCK3 SPR SPSB1 SRGAP1 SRGAP3 SRP68 SRP72 SRRM3 SSH1 SSTR1 ST13 ST6GALNAC6 ST8SIA4 ST8SIA6 STAP2 STARD10 STARD6 STIP1 STMN3 STX19 STXBP6 STYXL1 SUCLG2 SULT1C2 SUMO2 SUSD5 SV2A SYDE1 SYK SYN1 SYNC SYT1 SYT13 SYTL2 SYTL4 TACC3 TACO1 TAMALIN TBC1D10C TBC1D2 TBC1D31 TBX2 TBXA2R TC2N TCAIM TCEA3 TCEAL3 TCEAL4 TCF7L1 TCF7L2 TCFL5 TDRD3 TEDC2 TEKT1 TENT4B TENT5A TEX11 TEX14 TF TFAP2C TFCP2L1 TFEC TFF1 TFF3 TFPI2 THBS1 THOC5 THRSP TICAM2 TIMELESS TIMM10B TIMP1 TIMP2 TJP3 TK1 TLL1 TLL2 TLX1 TM4SF19 TM4SF20 TM4SF4 TM9SF3 TMED1 TMED7 TMED7-TICAM2 TMEFF1 TMEM121 TMEM125 TMEM131L TMEM132C TMEM150B TMEM163 TMEM17 TMEM171 TMEM185B TMEM190 TMEM200B TMEM221 TMEM237 TMEM243 TMEM253 TMEM255A TMEM278 TMEM38A TMEM40 TMEM52B TMEM59L TMEM82 TMEM97 TMEM98 TMEM9B TMPRSS11E TMSB4Y TMTC3 TMTC4 TNC TNFRSF11A TNFRSF12A TNFRSF18 TNFRSF19 TNFSF12 TNFSF12-TNFSF13 TNFSF13 TNIK TNK1 TNNT1 TNNT3 TOMM22 TPD52 TPD52L2 TPI1 TPM1 TPMT TPRN TPSG1 TPX2 TRAM1L1 TRIM10 TRIM15 TRIM23 TRIM37 TRIM40 TRIM55 TRIM68 TRIP13 TRMT112 TRNP1 TRO TROAP TRPC1 TRPC6 TRPM4 TRPM5 TSPAN19 TSPAN3 TSPAN4 TSPAN8 TSPO2 TSSK1B TTC13 TTC27 TTC29 TTC39A TTC39B TTK TTYH2 TUBA1A TUBA1B TUBB2A TUBB4A TUBB6 TUBD1 TULP1 TXNDC9 TYMP TYMS UBA7 UBALD2 UBE2C UBE2E2 UBE2E3 UBFD1 UBTD1 UCHL1 UNC45B UNC5CL UNC93A UPK3B UQCC4 USH1G USP10 USP3 USP31 USP37 USP5 UTP4 UTY UXS1 VAV1 VDR VEGFC VENTX VEZF1 VGLL3 VILL VIPR1 VRK2 VRTN VSIG1 VSIG2 VSTM5 VWDE WBP2 WDFY2 WDR31 WDR49 WNT10A WNT7B WNT9A WWC3 XPNPEP2 XPO6 XPOT XRCC6 XTBD1 XYLT1 YWHAG YWHAQ ZBBX ZBTB10 ZBTB18 ZC3H12C ZC3H15 ZC3H7A ZC3H7B ZDHHC21 ZFHX4 ZFP36 ZFP36L2 ZFPM1 ZFYVE16 ZFYVE27 ZG16 ZKSCAN2 ZMYND12 ZMYND15 ZNF189 ZNF195 ZNF211 ZNF367 ZNF474 ZNF512B ZNF513 ZNF57 ZNF648 ZNF700 ZNF703 ZNF750 ZNF792 ZNF823 ZNF843 ZNF853 ZNRF2 ZNRF3 ZSCAN16
Column: NIHMS958964-supplement-3.xlsx-ProteinCodingRNA-GeneID
Caption: two subtypes defined by the nearly identical sets of samples (Figures 2A and S2A–S2F; **Table S2**)

Paper: PMC6082139 (part 2 of 4)
